Source: Rummagene, which extracts columns of genes from supplementary tables. Genes are given as human symbols even where the study used another organism, and not in the table's order.

Genes (11): ERP29, ERP44, P4HB, PDIA3, PDIA4, PDIA5, PDIA6, PF4, SERPINE1, THBS1, TXNDC5
Column: JTH-20-157-s001.docx-0-
Caption: (eptifibatide) was purchased from GlaxoSmithKline. A complete list of reagents is described in the **Supporting Information**  Supplementary Material  Click here for additional data file

Paper: PMC9292974
